Paper: PMC5928200 (part 2 of 4)
Source: Rummagene, which extracts columns of genes from supplementary tables. Genes are given as human symbols even where the study used another organism, and not in the table's order.

Column: Data_Sheet_1.XLSX-IVF_vs_shNT-symbol
Caption: We identified **1**  Click here for additional data file
Genes (1632): LITAF, FGFR1, FARP1, ATP6V0C, PNPLA2, PCDHB11, PRSS22, ABCB7, STAM, INTS14, GALNT12, HDGFL2, PHRF1, RPL28, RPL10A, TMEM14C, PDCD5, SLC39A4, AP5Z1, CCN1, RNF25, NLGN2, POU5F1, GTF2H3, FAM131A, POLI, DYNLL2, SLC12A8, GPN2, MRPL17, DUSP11, TMED3, BABAM1, HNF4A, RALGDS, SNRPG, ANKRD11, CNTROB, WASHC4, SOD1, CLK4, RAP1A, PTN, NID2, B3GNT3, MYO18A, LLGL2, RNF121, R3HDM1, ZC3H3, UBA5, GEMIN7, VPS37C, PIGW, KIAA1217, CCAR2, AGTR1, SLBP, TMEM259, ARHGDIA, UBE2O, GPX1, GET1, MVK, PPP1R13L, LY6E, MCCC1, MSH6, ETHE1, STK40, PLD1, DTNBP1, MPDU1, AATF, SNW1, FYRD1, CCDC43, KIAA0930, SAPCD2, PHGDH, SLC29A2, ZNF217, GNG7, B4GALT2, DAXX, TSC22D2, TRAPPC9, NAA11, STRN4, ARRDC1, PIM1, SLC38A7, EIF2B4, PBDC1, TUB, DYNLL1, ANGEL2, PTMS, RIT1, AAMP, DPPA3, MSH2, ALG14, OTUD5, MLXIPL, COPB1, SEMA7A, ZFTRAF1, PCBP4, IGBP1, PLPBP, ZNF473, ZNF667, GLOD4, NFE2L1, TET3, DEDD2, PRCC, NFKB2, DDX39A, BCAN, EGR1, MRPL39, WDR6, MAPK7, HBS1L, PTPN1, NDUFB5, MBNL3, POLR2D, ANKRD42, EIF3M, NOP10, NCLN, MVB12B, LYZ, MKRN1, CCDC62, MLEC, H2AC14, SLC35E3, FBXO22, XPR1, JUNB, ADGRL1, H2AZ2, KCNK1, GGPS1, DHDDS, EEF1A1, IFT122, RPS14, AURKB, SRSF1, TMA16, SPC25, CDK11B, UGDH, TPRA1, ARSA, NUPR1, TSPYL2, OLFM2, SEC13, GPAT2, ZFP57, FOS, MIPOL1, BCAP31, SLC71A1, GNG4, PGLS, CYB5R4, HCCS, ZNF8, MTFR1, ENC1, MRPL3, ZNF397, NT5C2, KLHL40, PEX7, BET1, CTDP1, TFF3, SRP9, TIMP2, ASS1, PLAC8, FBXO30, COX5A, RTL5, BAG2, CHTF8, AP2M1, CCDC68, CDC16, HDAC10, PTPN5, DNAJB12, SLC38A5, MYL5, DOCK6, VRK3, OTUD3, RBM28, FRMD4A, ATP6V1E1, SEC61A2, NUCB1, SLC35A4, LRIF1, CACNA1H, EBNA1BP2, RPS6, DLC1, FAM133B, ATG2A, PLSCR1, PRIM1, AFG2A, BLOC1S5, RBBP7, NUCB2, TOR1B, GSDMB, SAP30, TCF25, TUT7, ALDH18A1, MSRB1, MIS12, SLC15A2, ARIH1, EFCAB11, CHM, TAX1BP3, SRSF6, NDUFAF3, PDE6D, MRPL37, MAGOH, CEP57, SERBP1, RAB3C, RPL7, SLC44A2, TSPAN7, TBC1D2, MIER3, NUP37, HSPB8, MTURN, PCED1B, SACK1D, HAUS7, MRPS30, SLC27A4, DBF4, STARD4, TSPAN4, RRP1, PDLIM7, FSTL1, KRT7, ZNF583, DCTD, PROSER3, LMO4, SCYL3, SLC9B2, GRAMD2B, CAP1, ACTL6A, LGALS3, MRPL55, CREB3, MCM8, PKMYT1, DBT, NGRN, TACO1, SLC39A10, CDC20, LRRC30, RPL3, MAPRE2, MALSU1, CFAP126, CADM3, STARD10, NXF3, HNRNPH1, PLK2, ATP6V1G1, RASGEF1A, GBGT1, RFC2, ACAT2, SH2D5, NSMCE4A, LAMP1, MMS22L, SPDL1, GOLPH3L, CLDN23, DDOST, FKBP15, METTL15, ERGIC1, SEPTIN6, MRPL47, HCK, KLK7, PPP4C, RIPOR1, TAF4, LYSET, GATA2, TOB1, PTGR1, BUD23, PRIM2, RPL7A, MYBL2, IFT52, PABPC4, CTDSPL, HIP1R, ATXN7L2, CETN3, PRDX1, AK2, VEGFB, CHMP1A, TCP11L2, DCTN4, MOV10L1, GIGYF2, BMPR1A, VPS25, MPPED2, PDPN, ADPRS, TCOF1, EML2, RFX5, DDX42, LY6G6C, ZDHHC7, PHC2, CTNNBL1, LYPD3, VMA22, ARRB2, PARS2, MAN2A2, ZER1, S100A11, KIFC3, KTI12, PRKAR2A, CNOT3, CERCAM, NSMCE1, REEP4, MTF2, PSMA8, NELFCD, FKBP1A, TRA2A, YPEL2, NTAQ1, HMGB2, RAB3D, NDC80, RNF128, NTAN1, SPG7, PKN1, ABHD17A, IFI44L, DENND1C, STXBP6, RPS3A, R3HDM4, CACNB3, TXNDC17, FADS3, MSH3, CDKN2A, MED10, WDR13, SART3, ZBTB17, GPRC5C, FILIP1L, WIZ, ZDHHC18, ROR1, PRKAR1A, POLR2E, TOP3B, CHTF18, HTRA2, MBTPS1, MAFF, CDC123, FBXO5, PSAP, PSMB5, RNF180, ERF, ANKRD27, PSAT1, ZDHHC24, CATSPERD, OXSM, CCDC112, PHB1, ARPC1A, SLC35B4, MBTPS2, ZIM3, RAB35, PIH1D1, MDM4, TUBA4A, CENPT, PRSS23, GTPBP2, SCLT1, PDIA4, JAGN1, RAB28, HYOU1, ADD2, TDP2, TALDO1, PIGL, HYCC2, COPG2, TNNC1, APOL3, RANBP1, SCFD2, USP9Y, SLC28A3, H2BC3, PIGV, ZSCAN16, CCND3, AKR1A1, LAMA5, SFN, JDP2, TEFM, DDX55, RPS4Y1, ARHGAP10, ELAVL3, PPP2R5B, RANBP6, NAPA, MOGS, FSD1L, RRP36, DACT1, DNAJB11, PRPF3, NLGN3, CDC42EP1, FLT1, HSPG2, CCDC134, PHB2, LSM3, INCENP, DALRD3, CTBP1, ERI3, DYNLT1, STK25, CSDE1, PPIA, MIGA2, IPO7, MDH2, TJP2, CREB1, BNIPL, PSKH1, PRMT7, MAN1B1, TMEM59, CCND2, FZR1, H3-3B, NQO1, TMEM127, CCDC86, CHRNA1, MBD4, TFDP1, MRPL20, RBM48, DNLZ, MVD, GLI4, SULT4A1, KDM5A, SSBP3, SPSB1, MRPS10, ARHGAP11A, PTPN23, CEP170B, GLCCI1, PCGF3, KLHDC10, NCBP1, CAPG, ISCU, PAM16, FIBP, SRSF2, GABARAPL1, CTSE, NDUFV1, TEN1, PSIP1, MCF2L, HSD3B1, MFF, PACRGL, FAM50A, PPP2R2A, CLDN10, ZBTB2, OGFOD1, PAIP2, BAMBI, SMIM14, SIAE, RBM5, RELA, BTG4, EMILIN2, ZNF419, PLIN2, FAM169A, MTMR1, PCNX3, IMPDH1, SURF4, SH3BGRL3, SLC25A21, NUF2, UBL7, SPATS2L, ALG13, MRPL19, TM4SF1, TMEM184B, BCAR3, ZNF197, SHROOM2, KLHL36, STARD3NL, MICOS10, MAU2, SPC24, ENO1, GDI2, GAB2, SALL2, GPANK1, AP2A2, FLII, CTSH, LMNA, UBFD1, EXO5, SNRPC, TRIM62, ZNF416, ACTR2, AP2S1, MRPL13, EIF1, PDHA1, SLC1A5, CCDC51, BICDL1, CCSAP, CABLES2, RAB33B, PCYT2, ZFP30, MCM9, DDIT3, SPCS2, UTP6, HEXA, IDH3G, DTWD1, TBC1D8, ARPC5, SLC35B2, RRP12, BSG, ANP32E, ACAA2, UBE2Q2, AP5S1, GTF2H5, PRMT5, PPME1, ORC5, TXLNA, PURB, FIS1, SIRAL2, CYB5D2, SEPHS1, ATP5MC3, RNASEH1, HDAC3, OSBP, NCOR2, EIF3D, DAZAP2, EIF3B, PRKAB2, JRKL, PLAT, MAPK8IP1, MYL9, PCIF1, AMPD2, MTF1, CORO7, NME3, MRPS25, COMT, UBA2, MTHFR, HEXIM2, NAA35, RASL11B, MTIF2, HDAC8, PFDN2, PTPN9, RHEB, EIF2S3, TEK, SFXN2, CHCHD7, SMPDL3A, TRIOBP, CLTA, RPL19, IFRD2, MRTFA, PTMA, MAPRE1, PFDN1, EDEM1, AIMP1, USP53, HVCN1, CDNF, STYX, MPP1, CDKN1A, IQCB1, ZNF268, BTBD3, MGAT4C, PPIF, WHR1, DHX38, EHMT1, NANS, ERO1B, MFSD8, CAPZB, CALD1, TROAP, POGLUT2, AGTRAP, TST, TXNIP, PANK3, SF3B1, TUBB4A, CDC7, DBF4B, TBL3, TBC1D9B, RNF126, FDFT1, MYO1D, ALPL, PLRG1, FCF1, TAF7, TXNDC15, ZNF283, CIITA, MARVELD3, NPC2, UBXN1, SNRPB, RAB14, CADM1, FTL, WWTR1, TBX6, EIF3CL, GCDH, PPP6R3, CCT4, HMGN5, ITSN2, CAMSAP1, AOX1, RPL37A, RAD21L1, JUN, IL1A, ZNF300, BTG1, RPL12, CBX3, ZNF266, EPHB3, NEMF, DIS3L2, SIRT4, UTP23, RHOA, DNAJC10, SIDT2, DDX4, MED28, BOD1, CNKSR1, CRADD, ST6GALNAC1, UBE2D3, NDUFB6, SP140L, MAML2, PDCL3, PNKP, STAR, TENT5C, HSPB3, STRIP1, GATC, SCNM1, PODN, NAGA, RPAP3, PSMC3, SLC35B3, TMEM63A, DRG1, RBM14, MOB2, MARVELD1, RIPK2, NEU1, PTPN20, SAR1A, SDC2, PDCD10, ITPA, ZCCHC3, TPM2, CCDC85C, FARSB, LIMS2, NDUFAF1, SAFB, EPS15, UTP3, PSMA6, AVEN, ELP5, PPP1R37, NSUN5, SEL1L3, TP53RK, LIG1, CHID1, CCDC47, SART1, DSG3, PITX1, FKBP4, MTARC2, RWDD3, EPPK1, TNFSF12, ELMOD3, FOXO3, PAM, RPS19BP1, SKIC8, GUCD1, TPM1, SREBF2, PPP1R15A, RALY, HARS2, PHF13, RERGL, GAPVD1, WDR62, TMC4, MRPS17, ZW10, FXN, ERAL1, SACK1G, KLF5, BCL6B, OAF, KCNJ10, ARF6, AP3S2, HIC2, WDR19, HNRNPF, FMO4, LAS1L, TBC1D31, PYCR1, HINT2, TMEM39B, CLPTM1, PLK4, COXFA4, DYNLRB2, SOCS4, CLSPN, ZNF638, MAEA, CCT8, ASNSD1, ENPP6, SYCE2, HSD17B13, PRKD1, DKKL1, DPPA4, CNN3, MSRA, LIN9, ITPRIP, GARNL3, NOL10, STPG1, PDGFRB, PLEKHO1, ADAT1, BNIP1, HPS3, DMWD, TAGLN2, NUFIP1, CEP63, QTRT2, HARS1, WDR46, CLIC1, NOTCH2, SBNO2, ATP6V1F, DHDH, HPS1, BASP1, YAE1, KLK10, TOMM70, CFL2, FAM13C, EIF1AD, CDCA2, CCDC59, TK1, RND2, EIF4EBP1, UQCRB, SRP54, LIPA, SH3BP1, UCP2, GABARAP, TMBIM1, CCT5, FRMD4B, BAG3, NDUFS8, LINGO1, TIMCC, PPP1R9A, DNAJC14, DIDO1, PRKX, DAD1, TTC1, SLC10A1, TMX3, ARL5A, ORMDL2, TMED5, MUC1, RNF8, LRCH4, WASL, MBP, CITED2, RAD9A, CHST11, DGAT1, LIX1, KLHL5, DNAJC25, SPDYC, SPINT2, NRBP1, HMOX2, UFD1, ZDHHC13, H2AJ, SCAMP3, SESN3, ZNF414, GAS2L3, FA2H, NAA60, RPL8, RPL10, MOB3A, RCBTB1, PER3, FRA10AC1, SCFD1, APOBR, RBX1, KCTD8, OSTM1, TDRD1, ARGLU1, UBXN11, TMA7, ARF5, RRAGA, PFDN6, MIIP, ZNF589, KPTN, ZNF280D, DOK4, CENPM, FKBP2, RNF5, SNAP23, EXT2, DUSP7, NDUFB10, USE1, RPS6KA6, SLC13A4, SERINC3, TRAM2, PFDN5, LPAR3, ACBD4, PSMB1, COMMD6, RPL39, NFU1, H2AZ1, KLF12, PPP3CB, TRIM71, SNX22, SRFBP1, ZNF354B, S100A5, PGAP2, ATP1B3, IFT20, GM2A, MRPL28, BRCC3, CUL7, KLHDC8B, CCNL2, LGALS7B, GRINA, CRCP, CSTB, PTPN2, NAGK, ATP5IF1, RUNX1, CYP11A1, ASB6, IER3, FCGR2A, MYC, RECQL, TRAF6, PSMD11, DCAF15, COMMD1, SREBF1, PIGU, CTU2, PDRG1, POLR1G, MRI1, RNF26, SHOC2, CCR7, POLN, SNX10, PTGES, RNLS, ZFP69, LNP1, ABCF2, BRD10, CHAC1, ZRANB3, FNTA, PMM2, DENR, BORCS5, S100PBP, PELO, TRAIP, LPCAT1, FKBP5, ZBTB35, ASH2L, BCL2L14, NDUFB9, SMARCD2, DNM1, COPG1, PGM1, PUS7, WARS2, RGMB, CLK1, PMPCB, HIF1A, TBCC, SZRD1, MICU2, SLC50A1, CYB561A3, CTTNBP2, SGO1, ZC4H2, SRSF10, ATP5MC2, ACTA2, NMNAT1, LSM14B, MIF, DMD, TMEM11, YARS1, CIB1, PTPRF, DSTN, ESF1, CDC42EP3, NFIL3, AKIRIN2, PRR5, MXD1, TYW2, NRBF2, MICALL2, TMEM62, BCAS2, ERCC8, ANP32B, LZTS1, AKT1, NDUFB1, GMNN, NELFA, EIF4A2, PARVA, DRAP1, TDRD7, ITFG2, ADRB2, GABRA3, CUL2, AFF1, ERCC4, CRABP2, LCAT, SBDS, PGAP4, CASP6, MMP15, SRP14, ZBTB4, ZNF512, FARS2, RNF114, FKBP8, MTHFD1L, PEF1, CASP2, FHIP2B, RTN3, TAF1D, FOXO1, SLC67A2, BRINP1, NAGPA, TNFRSF10D, MIEN1, SSR1, NDUFA7, SIPA1L3, ZDHHC4, EIF5A, SUCLA2, USP20, HOXC6, SKA2, MRPL11, ETS2, FBXO47, KSR1, LCP1, INPP5D, GALNT11, LDLR, RPP30, RFXAP, XIAP, SLC25A22, KIF20A, RPL17, KIF14, SPIDR, SLC43A2, PLOD3, IGFBPL1, BRD4, TIMM50, SEC22B, TRIM27, STX6, GRP, BNIP2, PLCD3, UROS, ASB3, RSL24D1, CAST, ANXA3, NUP85, SRP19, PSMB6, SLC25A40, BBIP1, ZFP36L1, SAMD12, HOOK3, NIPA2, ACP6, PWWP2A, GNPNAT1, FAM171A1, ELMOD2, DCAF12, SMAGP, HYAL1, PSMD9, NAF1, BRI3, STX16, BCAR1, IMMP1L, IRF1, MAP2K2, CLASRP, SLC6A8, RSU1, GOLT1B, YIF1B, CSRNP2, NOP2, DOLK, MIX23, GCLC, BCLAF1, AASDH, TRIO, SPRED1, HOMER2, UBALD1, YBX3, SMIM1, L1CAM, TMEM256, MTAP, POT1, S100A10, PCCB, MAGED1, MIA2, SLC39A2, GOLPH3, RPS13, DAP, DISP3, IL36RN, KLF4, ARHGAP29, MUC4, FOXRED1, KAT2B, CDK5RAP3, BIN1, MACROH2A1, CSNK2A2, CREBZF, TOMM7, MAN2B1, RAB11A, H2BC26, ALG9, MIDN, SNRPE, UBALD2, ERI1, RAB6A, CAMSAP2, PRPF18, HDAC5, DVL2, FECH, BNIP3, LYPLA2, APBA1, DGCR6L, PRKCQ, SMTN, GUSB, HSPA1A, POLR2A, ARGFX, TTC38, GLMN, BCL10, SHCBP1, EFHD1, FBL, PHC1, YPEL5, PLA2G4B, OSMR, CHERP, PROSER1, GRB10, ARPC2, EPRS1, FURIN, HMGCL, MYL4, TM2D3, RPF1, SPATA16, CFL1, PIP5K1C, SMCHD1, EDF1, RTF1, TTC5, STARD3, WIPF3, COQ6, PERP, DNPEP, CRIP1, VDAC1, CYB5R3, BRMS1, BCL7A, VPS18, LMNB1, ACOT9, CLN5, NOC4L, ARHGAP39, IFITM3, MAP7, TMEM216, H2BC15, PRPH, MIS18A, MRPL15, EXOSC3, ACSF2, PEX5, ZNF214, TBC1D23, MAX, FTH1, STX1A, DNAJC8, MEMO1, ECE1, ACO2, GRPEL2, RPL15, TCF7L2, NME1, NAXE, UBD, POLD1, CCDC97, CYP17A1, ACBD5, ABHD5, NT5C, DUSP12, RBCK1, ATF6, EIF6, MAMLD1, FYTTD1, MC2R, MAD1L1, APLF, NADK, ZNF74, MPHOSPH6, PRDM2, RPRD1B, UVRAG, WDR74, AKT3, NFKBIA, KATNB1, RAMAC, PEX11G, ATRIP, FAM78A, NHLRC3, SCD, ZNHIT2, FBLN2, TBCE, SYNGR1, ABCC9, SPOP, C3, POLR2M, DCAF13, PKP1, PEDS1, UBIAD1, ZNF598, ELP2, KAT7, DIXDC1, RER1, C2CD3, FOXK1, IRF6, PIK3R1, PELI1, SLC17A7, IBTK, TSR1, HYPK, PORCN, NEK2, PRKD2, SCAF1, MGLL, MCRS1, CORO1B, CCDC91, POLD2, MUS81, TRAPPC3, TMSB10, MPC1L, AS3MT, UXS1, MOB1B, TUBB2B, SARS2, PDE7A, ORC6, TUT1, NFE2L2, EPAS1, IFI30, LRP10, CNN2, ARFGEF1, RAB10, PITPNM1, L3MBTL2, IER3IP1, FMNL3, TAF11, MKX, MKLN1, RPN1, ANAPC11, USP6NL, KIFBP, FOSL1, PRKN, IKZF1, RHOD, GUF1, TMUB1, VPS37A, DDX17, TRIM6, CC2D2B, UBQLN2, CDS1, ZNF18, CST3, R3HCC1L, TMED10, MCL1, ENPP3, MRPL24, ASF1B, GFRA3, VPS29, TRAF4, XKR8, STK16, THAP4, RUFY2, SLC25A33, RCAN3, MLXIP, COPB2, POLE3, TMED8, CXCL16, TTLL12, SNX14, ACBD6, COMMD3, UPK1A, NEK9, MCAT, TFEB, POLR3B, KIAA2013, ZBTB3, HS2ST1, CEPT1, TONSL, CCDC142, IGF2BP2, PDLIM4, ZNF341, MIER2, VASP, ABI2, SHTN1, LGALS1, BTRC, ZKSCAN8, ZNF385A, PPA2, PAPOLG, MOCS3, SUB1, SERF1A, ZNF398, RNF123, WRN, UTP15, JKAMP, VPS39, FBXW12, PAK1, UBE2E1, XRRA1, CEP250, CKS1B, CTPS2, MRPL1, SUPT4H1, GTSF1, CLDN1, NYNRIN, COQ5, NAA20, NDUFS5, SCAF4, HECTD3, OGA, NR1D2, DLX3, CNGB1, DDX6, P4HA2, DDX23, HDGFL3, THEM4, ANKRA2, RPL14, TAAR1, SIK1, RPL35, ALKBH1, RPS6KA2, MKKS, SLX4, PRMT9, PRR13, SINHCAF, ARL14EP, ALKBH5, ZSCAN30, RAC3, SET, STMN1, COX16, CEP70, ECHDC1, GJA4, BAG6, TAF13, MRPL10, BPNT1, SEC11C, TRIM41, SGCB, KRI1, NLE1, BRSK2, DSCC1, RPS8, ING1, CCNB1, MGST3, FBRSL1, ALG3, TPRG1L, IDI1, ENPEP, NAPG, LIN52, BTF3, SGTA, PPP2R5D, HAX1, LSR, TRIML2, CXADR, MANF, NUP50, COL1A2, FGFR3, RPL24, REXO2, SENP3, TPPP, TECR, THBS1, SCP2, PAAF1, PPIB, COPS3, RBM3, UBE2E3, COMMD2, NAPB, PER1, RPL13A, GSE1, HGS, RPS19, NAA10, RAD23B, FOXP1, CHP1, VPS26B, ATP1B4, PABPN1, SNX6, OCEL1, GAS2L1, SNX3, COG2, R3HCC1, GNAT2, DHCR7, BBS12, TFIP11, TMEM147, UHRF1, FAM204A, RPL38, TMEM128, SPCS1, BEND4, PCNA, BRIP1, CLNS1A, PSRC1

Column: Data_Sheet_1.XLSX-scNT_vs_shNT-symbol
Caption: We identified **1**  Click here for additional data file
Genes (1459): XRRA1, PSMD11, TRIM41, CCN1, NEDD4, DAD1, CCDC15, ARL14EP, ACER3, EIF2B4, ABCG8, IFT20, H3-3B, NUP50, DHDDS, GRP, MUC20, SNX14, TMEM62, BCL7C, AKT3, DDX55, GTF2H3, FTL, ELL2, TBK1, POLR2M, TTC38, BRI3, GATC, SFN, PMS1, ZNF638, SLC28A3, GTSF1, MVB12B, NGRN, LPAR1, SCNN1A, WDR46, ZFP36L1, TBC1D8, AGFG2, PPP1R8, IAH1, CTSE, FILIP1L, EIF3B, SLC27A4, NFIL3, LAPTM4A, REXO2, MAX, GM2A, MMS22L, SYNPO2, CFAP126, H2BC15, GCLC, ARFGEF3, ARPC1A, RIF1, LNPK, COMMD1, L3MBTL2, UBAC1, FOXO1, RPL15, KLHL15, YIF1B, CREB3, ELMOD2, SPAG8, UFD1, PPP2R5D, RPS29, ARL16, DNAJB11, BRMS1, AP3S2, KATNBL1, SAMD12, TMEM87A, HNRNPF, COXFA4, IGFBP2, RNF25, MKRN1, MBP, COPG2, ERICH1, TMOD3, CCNB1, RPS4X, ZNF526, GBP4, CD44, MDM4, PPP1R12A, TMEM131L, SNRPC, DPY30, DBF4B, HARS2, AP5S1, B4GALT2, TEX264, HTATIP2, AFTPH, DNAJC14, LPXN, FTH1, COPB2, GATA6, TUSC1, ARSA, COG2, SNRPG, PGAP2, MTMR11, TEN1, NDUFC1, ERCC8, MIA2, TMEM128, PPP1R11, TMEM184B, HDAC3, PEX7, ZDHHC18, TRA2A, WASF3, MEMO1, TRAPPC9, DIMT1, DAP, TMA16, CRADD, ATG2A, ADCK2, AKIRIN2, MIS18A, H2BC26, AP3B2, TMED1, CDSN, PTGR1, PSME2, MAPKAPK2, APIP, GREB1L, ZNF283, MRPL24, MFF, CTNNBL1, NRBP1, PCNA, CDH26, TFPI, GCNT1, PPME1, RCN1, FBXO22, TMX1, SURF4, DRG1, HOXC6, BRD10, SEMA7A, XDH, SNRPF, SLC28A1, ATP6V0C, YIF1A, BRD4, TSPAN4, PRKAR2A, NANS, ZER1, CCAR2, MUC16, PDLIM7, NFE2L1, PPM1K, SCCPDH, MBD4, SEC13, SSR3, PRKD2, ARHGDIG, TMEM139, MAML1, TCF25, EXO5, EIF3M, SCNN1G, TRIM71, MEF2A, ATRIP, PSMC3, RAB14, PLOD3, PNPLA2, ZFAT, MPHOSPH6, RNF121, BAHD1, MMP15, CLASRP, AFF1, FCF1, HMOX2, RIT1, MAU2, RAB28, UTP3, GRAMD1C, BAG6, MCL1, EIF5A, MAEA, TXNDC15, MLEC, TPP1, FEM1B, CDC20, MCTP1, H2AZ1, TPPP, DIDO1, PRSS23, MPP2, CLIC1, SPINT2, PPFIBP1, MCM8, BTF3, MRPL39, PDLIM4, PCP4L1, SNRPD1, SNX10, RAMAC, INCENP, SAP30, ILKAP, TRAF6, UBE2D3, GOSR1, TP53RK, MAD1L1, RPL19, CNTROB, TPMT, MRPL46, RSU1, LSR, GTPBP2, AGTRAP, UVRAG, KAT7, AIMP1, NXT2, KIAA0930, COL1A2, MOV10L1, JDP2, S100A3, ITPRIP, H2AZ2, SMPD2, ZNF471, SBNO2, ROR1, TBX1, RBM44, ALG6, PDGFRB, CD300LG, MAP2K6, DNAH1, SREBF1, GAREM2, RBM28, POLR2E, DENR, UBE2D2, NR1D2, SULT1C4, ZNF574, BCAR3, BBIP1, LIN28B, MRPL27, TAF4, CAB39, ACTL6A, SLC39A10, SDR9C7, MICAL1, CLDN10, UBE2Q2, ZNF236, SDHC, SMPDL3A, MAPK7, TAOK3, SLC25A44, RRP1, GDI2, KRI1, IMPDH1, PSAP, NUFIP1, CDCA8, RAB3C, SEC22B, UTP6, GLOD4, CPPED1, RAB35, CHMP1A, MRPL1, UQCRFS1, PEX5, CEP41, NOTCH2, CERT1, EPHB3, PSMB1, ZNF275, MALSU1, GCDH, UBE2J2, DAXX, CBX2, HAUS7, DNALI1, RUVBL2, DLX3, SLC44A2, PSMA6, POLR3C, GPN2, IQCB1, SCAI, SAR1A, ACP6, NELFA, PXMP4, CCL22, ANXA3, NHERF1, PCBP1, NIPA2, ACTR2, RPS5, FTO, SACK1D, APBB1, CRCP, EXOG, RPS14, DSTN, ZW10, COMMD7, ACAA2, MCCC1, UBE2C, EEF1A1, LYPLA2, BCKDHA, DLC1, EPPK1, TCF4, FBXO5, APBA3, CASP2, BRIX1, IFI44L, CALD1, VMAC, RPS3A, CNN2, CLK4, MIEN1, PLAT, PDCL3, BRAF, NOP10, OLFM2, LSM3, PTMS, TMEM14C, SLC38A9, RUFY2, LMO4, MBIP, CPSF7, ELOA, LMLN, ZC3HAV1, FOXO3, NAA35, MYL9, USP53, NAA10, CLCN1, TCF19, RND2, SAPCD2, CEPT1, SCFD1, ZCCHC3, HMGN5, POLR2J, RNASE1, STARD4, HMGCS1, TMED10, ORMDL2, MTAP, PPIA, SS18L1, PGM3, WIZ, DPP4, ZFR, PIK3R2, P4HA2, SEPTIN1, SSR1, ENPP6, COX7A1, KDM4B, RFC2, MSH3, DIAPH3, TRIOBP, PLXND1, NDUFAF1, FAM76A, FOS, FDFT1, RPS23, CHEK2, PLEKHH1, VPS18, SART3, NUP37, RALGPS1, KXD1, FNTA, SMARCD2, FKBP2, ATN1, POLR2F, PSIP1, NRBF2, HIF1A, ANTXR1, DGAT1, TFIP11, ORC6, BOLA2B, TMEM163, SF3B1, LRCH4, TMEM132C, DUSP12, CTDP1, UTP23, ENO3, RFXAP, RNF169, CDC42EP3, SYNE2, CREB1, DCTN4, GOT1, CCT4, UBXN11, ANGEL2, BPNT1, CCDC137, DUSP11, BASP1, KCTD8, PRKCQ, LAMA5, TIMELESS, CCSER2, TENT5C, METTL17, TUBB3, CHTF8, ZNF416, HOPX, CCDC86, CDC7, RCBTB1, SSBP3, SOD1, RPL10, CAPZB, PROSER1, BCLAF1, ALAS1, ELMOD3, SNX17, TRIO, EGR1, KHDRBS1, ARIH1, TENT2, IRF2BP1, NDC80, EIF3D, MANF, OAZ1, ANKRD49, DGUOK, ARL5A, SESN3, CXADR, SNRNP35, EFNA5, DGCR6L, XBP1, POLR2A, GRB10, MYO5C, PLRG1, GPANK1, SNX6, CDK2AP2, CORO1B, ARPC2, PFKFB3, SLC37A3, NELFCD, CADM1, FKBP11, MPC2, RPS19, NHLRC3, LRP1, MOB1B, SUPT5H, PURB, OSTC, NLE1, CERCAM, PCIF1, BAMBI, LRRC58, RBBP7, CDK5RAP3, OSGIN2, H2BC3, ZDHHC24, CCDC134, ADAMTS18, PFDN2, HRAS, SOWAHB, TSPYL2, BTG4, PFDN5, EIF4A2, CDC25A, PRKD1, SIAE, ARHGAP11A, NAGPA, EIF4EBP1, DDX20, SLC19A2, HYPK, FKBP5, NUPR1, PRPF3, PDCD5, PLEKHO1, TMEM63B, BCL2L13, H2AJ, CYRIB, ANP32B, ZNF618, TCOF1, FIS1, SLC39A9, SRSF6, PSMB5, GAL3ST3, PSAT1, SALL1, PRIM1, AP2M1, RPAP3, PDHB, NEK2, POLR1C, BTG1, IGSF5, UBE2D1, EFNA4, TBCC, CTTN, GOLGA7, LGALS7B, DPYSL5, ACSF2, LDLR, GPAT2, CLDND1, ASCC1, NUF2, CENPT, DYNLRB2, DMWD, ZBTB2, HCCS, FZR1, TMBIM1, CATSPERD, COQ6, CENPM, RNF212B, FAM78A, TMEM256, RNF26, PARVA, CCDC91, DBT, ENTR1, PRR11, MAN2A2, MUC13, KLF4, EPRS1, ING4, SCUBE2, SIRT5, OXSM, UBE2E1, SLC9B1, UBE2D4, NGLY1, CNOT3, MOB3A, SLU7, R3HCC1, SLC71A1, RPL18, TOMM70, HPS1, SENP3, CERS3, PITX1, YKT6, NISCH, KLHL40, SEL1L3, ZNF385A, CHID1, ATF6, CYB5D2, VPS25, SUPT4H1, NDUFA5, CHERP, LAMA1, FBXW12, DACT3, RNF5, PABPC4, SNRNP27, PHB2, GBGT1, CRIP1, EIF3G, MTHFD1L, ARGFX, AMT, PDIA4, SLC43A3, EPS15, ZNF839, MICOS10, LGALS3BP, TDP2, ARRDC1, PHGDH, RSRC1, ZWINT, PPTC7, STMN1, FKBP4, BUD23, PSKH1, LYAR, XPR1, PDHA1, ATG9B, SPIDR, ACTR3B, SLC1A5, LRRN2, MCRIP1, NKAP, STAM, SGTA, PRKAB1, NSMCE4A, HMBOX1, ACYP1, CHST12, C3, APOL3, MRPS10, SREBF2, PCNX3, CLTB, IER2, BICRA, DPPA3, ZDHHC7, DDIT4L, GAA, GUCD1, DCAF13, FAM171B, TAX1BP3, ALG5, B3GNT3, USP5, AURKB, MMAA, RPL24, YAE1, PM20D1, CC2D2B, SNX3, FARP1, NDUFV1, TMEM86A, MSL1, POU5F1, PGLS, GRPEL2, SULT4A1, FKBP8, IFT52, CHL1, CCNG2, RBM45, COPB1, SOHLH2, SNW1, NAPA, SLC38A7, USE1, HTRA2, WDR13, TSHZ3, IP6K1, CDKN2A, TCP11L2, PCCB, PROSER3, ZNF8, SNAP23, PLIN3, RWDD3, RPLP2, ERF, BOD1, PERP, MCRS1, CELF6, VMA22, TAF6, IL1RN, GOLPH3, RAD23B, TMEM54, SAE1, INPP4B, SMDT1, HYAL1, HNF4A, RND1, CLN5, HCK, EIF5A2, RPP30, CBX3, RNF19A, EDF1, ALKBH5, TBCE, TTLL12, WDR6, SMCHD1, LARP6, GAB2, EHMT1, MAZ, DCTD, CDS1, REEP4, FGFR1, ITPR2, PPP1R9A, PBDC1, ACOT9, RABL3, IDI1, BICDL1, ING1, PDRG1, TRAPPC3, RPL39, NDUFS8, CKS1B, OTUD3, DISP3, RRAGA, SLIRP, EXOSC3, PSRC1, CNEP1R1, DCAF15, HMGB2, NCOA6, USP21, EBNA1BP2, S100A5, TK1, TMEM50A, SERBP1, MTMR1, CPOX, TMEM259, DDX6, NDOR1, TJP2, DNPEP, CHTF18, PPP1CB, TMEM192, CCT5, PRR13, POLA2, LAS1L, PPP2R5B, FBL, GOLIM4, GET1, SPDL1, GRIPAP1, UBXN1, TMSB10, SKIC8, SNRPE, RNF8, RPS6KA2, SART1, LAMP1, PMM2, ANKRD31, SNRPB, SNX22, RNF180, EPHB2, CCNL2, PFKL, KCTD10, TNFRSF10D, CEP164, NDUFB1, ZC4H2, VDAC1, RGMB, BCAS2, PCDH19, DDX41, PSMA4, ECSIT, CSDE1, PGRMC2, FMO4, CUTC, PTPN5, ARPC5L, TPX2, NGDN, NEK9, SLC25A33, CTSV, DHDH, FOXRED1, CRTAP, TERF2IP, SARS2, CACNB3, GABRP, HBQ1, DMAC2, CMAS, RCBTB2, SPDYC, PDPN, CCDC47, USP30, CYB561A3, STK38L, COPS6, RHOA, SPATA22, DAZAP2, ZNF414, MRTFA, EIF2S3, TIMCC, ARHGAP10, LRRC3B, MTURN, MAPRE1, LANCL2, UBE2S, NPSR1, CAMSAP1, MICU2, NUDCD2, CHIC2, BHLHE40, RCAN3, ZDHHC21, HNRNPM, KIAA2013, NUP93, RAB11B, EMC9, RPS16, TRAIP, MED21, STARD3, PSMD8, SNX11, COMMD3, TMEM63A, UQCRB, SCYL3, ZNF679, PNKP, PRMT5, ERICH5, TCL1B, PSMA1, SRP19, RPF1, STARD3NL, HDGFL3, DBF4, IQCE, ITFG2, AIFM1, CCDC97, SAP30BP, RPL7, PRXL2A, RNF207, UBQLN2, HERPUD2, MRPS25, XKR8, POLD2, PLD1, CAST, PLK2, YTHDC1, TPRG1L, ADSS2, SPRED1, RPS13, EXT2, KTI12, RANBP1, HNRNPH1, MRPL13, ABCB7, ACBD6, MRPS30, PLEKHF2, ATXN3, PHB1, CCDC51, RUNX1, CCT8, TMEM59, SLC35B2, ZNF300, MAGOH, DALRD3, CNDP2, SLC30A7, OGFOD1, NDUFB5, ZFPL1, LIG1, SIRT7, PREX1, ATXN2, RPS19BP1, PHETA1, RPL6, SMAGP, MKX, TRIM35, ANAPC11, ZNG1B, TUT7, AKR1B1, BABAM1, CCDC68, RSL24D1, USP20, ZNF280D, NAGK, CEP57, DSCC1, TDRKH, FYB1, NUCB2, STX16, IMPDH2, FAM120A, CDCA2, PECAM1, KCNJ14, NSMF, GOLPH3L, CCDC152, AP1M2, PLPP2, GARNL3, EPB41L3, MSRA, FBXO8, VPS37C, GUF1, PUS7, RPL14, ARID4A, NME1, RPS8, ZFAND4, MSX2, NSRP1, MTF2, UBE2V1, POLR2D, KLF5, LGALS7, SLFN11, MMGT1, PGM1, ESYT1, NDUFB6, SCNM1, LMAN1, SKA2, SERPINC1, BAIAP2, PAFAH1B3, PPP1R37, MGAT5B, ENDOU, ADA, PIGV, DEDD2, PTMA, VASP, LYPD3, DHX35, SUCLA2, TPRA1, COLGALT1, PORCN, ZNF692, SLC25A40, ANKRD13B, MIS12, CEP162, DPM3, KLHL36, AAMP, TMED5, PTGES, CETN2, OTUD6B, ITPA, ELP5, SMS, NUDCD3, HEXA, SYNPO, CCNY, MED28, NDUFB9, KPTN, ATP5MC3, NOL10, ARID3B, SLC35A4, TYW2, IMMP1L, SPC25, UHRF1, ABCC3, R3HCC1L, CEP170B, SLC39A11, RPL3, WDR62, TBC1D31, WDR37, NIPAL1, PRDM2, ALDH18A1, SLC5A11, TPM1, MSH6, VTI1B, DNAJC2, NUP85, LRP8, MRPS17, BBS9, NLGN2, CELF3, MYO1D, GSE1, POLE3, CACNA1H, HGS, UBXN4, SERTAD2, FECH, PDCD10, TUT1, QTRT2, ANKRA2, LMX1B, RPS6, PI4KB, WDR41, PYCR3, PRSS22, IDH3G, HECTD3, SRSF1, DENND4B, DDX23, ZBTB17, CORO7, AOX1, GOLT1B, PELO, CPNE3, MRPL3, PSMB6, VAV3, TTC5, SFT2D1, P2RX3, STAC, DHX38, CUL2, WARS2, CSTB, CCDC59, NAA60, CCDC112, ADAMTS3, TUBE1, VPS37A, SAT1, NAA38, TACO1, COG8, CTDSPL, BAG3, MCAT, ZMYND8, ABL2, CAPG, MAFK, HDAC5, PPM1D, ZNF644, SPRYD7, CHM, R3HDM1, PADI2, SPCS2, NFKBIA, TAF7, KRT1, CAPZA2, F3, LRRCC1, ERI3, HS2ST1, ZFTRAF1, NAP1L4, COX10, DDX3X, MUC4, ACO2, RELA, COPS7B, ADAP1, RRP12, SLITRK2, PTAR1, OPTN, TYW1, ERAL1, RASGEF1A, TIMM50, PLA2G6, RASGEF1C, FARS2, DNM1, AKT1, PIGL, HINT2, SLBP, ERCC4, ENTPD1, OSBP, WDR74, TMUB1, WASL, MMP12, NDUFB4, IFITM3, BDH2, WWTR1, RAB4A, BNIP3, HEXIM2, ACBD4, MTHFD1, SPATA16, USP6NL, MAN2B1, HGSNAT, SEC61A2, MAGED1, SLX4, SLC12A8, E2F3, MASP2, FRMD4B, ZYX, CIB1, IRF6, DPF3, LCMT1, ASF1B, R3HDM4, PRPF31, SIRAL2, MRPL10, SMAD1, CETN3, APBA1, CDK11B, DTNBP1, PDHA2, ATP5MC2, RNASEH1, SEPHS1, SPATS2L, SRP14, ARGLU1, MAGEH1, PYCR1, ABCD3, ETHE1, BLOC1S1, ASAP1, LINS1, ARPC5, TMEM67, TIAL1, KCTD11, GNRH2, ZBTB3, S100A10, SET, PPIB, ALG13, CPSF4, NTAQ1, CYB5R4, NDUFA6, MSRB1, VWF, NAPB, COL6A2, ZAP70, SPCS1, CLTA, DENND1C, PRNP, KIAA1217, KIF24, MTFR1, ARPP19, MLXIP, IL1B, TAAR1, P3H2, TAP1, MYBL2, LGALS3, SYTL3, SPRY2, RNF126, NAF1, NCOR2, PITPNM1, GABARAP, RIPOR1, FKBP1A, MVD, MBTPS1, WDR19, RNF115, DNAJB12, NFATC2IP, CASP6, TOMM7, CHCHD7, MGST3, FOLR3, WHR1, SRP54, MTARC2, RFK, TRMT2A, CSNK2A2, ABHD17B, LRR1, HOMER2, C1QBP, AGRN, RBM19, SLC9A3, PPP1R12C, UNC45A, MKKS, ULBP3, CSPP1, ATP1B3, SGMS1, SLC38A5, CLK1, ARHGDIA, SPOP, BCAT1, ATP1A1, MIDN, CHP1, KLF12, TAGLN2, BTBD3, PRMT7, RAD51C, CSRNP2, H1-4, MOCOS, HACD2, LTBP1, IL11RA, SHCBP1, APP, SIDT2, COMT, SVBP, MCEE, STK16, PRKG1, CNKSR1, HYOU1, PODN, TMEM203, BCAP31, ACAT2, VPS26B, GAPVD1, CRMP1, SLC35B4, NFU1, MAPK8IP1, DAGLB, RBM3, TMEM45B, MTMR4, TBX6, H2AC14, PPP6R3, MIX23, RPL17, COX5A, PIGU, PCYT2, BAG2, ARL15, CHN1, HNRNPLL, CYB561D2, CDC16, BET1, VWA2, RAB6A, SZRD1, NID1, RFX5, CTNNA1, RPL10A, MTF1, STYX, CTPS2, UGDH, TIMP2, NTAN1, THAP4, PCDH1, GET3, LIN9, MRPL55, NDUFA7, FKBP15, STRADA, PSMD9, DDIT3, CAP1, PFDN6, TM2D3, ZFAND6, GPX1, BSG

Column: Data_Sheet_3.XLSX-black-Unnamed_0
Caption: check the blastocyst-type-specific co-expression networks (modules) and summarized in Figure S5 and Supplementary File **3**  Click here for additional data file
Genes (619): SORL1, OCIAD1, PIP5K1A, HSF2, NET1, FZD5, MPP4, SSR3, TAF1A, ZNF792, AGBL5, TTC31, GTF2IRD2, PRSS53, CELF1, CD276, TPM3, HADHB, CCDC90B, WBP2, TMEM232, TIMM8B, DNAJC7, ADPRM, PKN2, WNT2, GFM1, PALM2AKAP2, ENAH, NCMAP, GZMA, COLGALT1, TIAM2, MGAT2, PEX12, ITGB8, NUSAP1, FAF2, KRR1, NDUFS1, PAIP1, CRNKL1, CAPZA2, SC5D, SUPT16H, CDON, NAP1L1, OMA1, SEMA6D, ATP23, CHCHD5, TRAPPC6B, GPCPD1, GTF3C6, EIPR1, LAMTOR3, RSF1, CCER1, TMEM203, PIGP, TRIP4, MTX2, CALML4, ZNF268, ACVR2B, SYT6, CRYGB, PPM1K, RASGRP3, SLC39A6, CD6, MYO9A, CASQ2, CEP19, RLIM, ACOT6, KPNB1, SLC22A2, AMHR2, FKTN, CCNG2, CHAF1A, ARRB1, BCL2L13, OTUB1, SSB, ARID4A, COA6, HNRNPC, GNL3, JADE1, INTS2, KNOP1, AASDHPPT, HHIP, ADAD2, ATG2B, DENND4C, ANXA9, LPAR1, CPNE8, MARVELD2, MSMB, PDP1, PAFAH1B2, ASPDH, OSBPL11, PRKCI, DNAJC9, PSMD13, IGLL1, EIF2S1, CALR3, RAB23, LARP4, METTL25, IDO1, TMED7, VNN1, UQCRC1, PSMA4, DPY19L1, SASH1, GPT2, RORC, ALG6, WDR70, IRX4, CEP83, HP1BP3, RPA3, MGAT5, FBXO30, NUCKS1, ABHD11, PRKRIP1, TRIM63, AADAT, EIF4H, DNAI3, TMEM107, PRPF38B, TRIM32, NHLRC2, ACOXL, TRIM65, ZBP1, BTAF1, FNBP4, CCDC87, TDRD9, DPPA2, CCT6A, NCOA3, GCNA, TMEM183A, NXT1, SLC46A3, ASIP, DAPP1, OTX2, SLC4A4, SLC30A10, DBP, TMEM143, RASSF8, SUOX, RNF44, STARD6, MYO1E, AGAP3, XAB2, HIGD1A, LRRC10B, GMNN, IMPACT, MTERF1, GTF2B, HMGCS2, NIP7, POLQ, CENPN, TMEM139, TEX10, SMCR8, TRIT1, ZNF382, AIF1L, AHCTF1, TLCD2, MYCL, FAXC, STT3B, SLC12A5, TBC1D13, TTC33, IGSF1, OSBPL8, IRF5, ZMYM1, PRPF38A, TTF2, AR, NKAPL, ARL1, DUSP28, LPIN1, POLR3F, RBM15, CENPE, FLYWCH2, UBE2W, H4C4, TIMP1, RGS13, DTHD1, FTO, SREK1, TTC39C, PCK1, RBM43, ZBTB10, TAF13, AP4E1, HMGN1, CEP55, TRMT10A, FBXW4, ZBTB9, DNAJC28, PC, FCHSD2, MYOM1, TRUB2, SUPT7L, RNF214, USP31, CLGN, PRORP, CYB5B, ATL3, CALCRL, OTULINL, TOP2A, SNRNP40, ASNS, CABP4, UIMC1, MRPL49, KCNK12, EPM2AIP1, ATP13A3, CCPG1, COX15, RNPS1, TLE3, SCPEP1, THAP6, EDNRA, UBA1, NPVF, PDGFRA, KCNQ2, LMOD1, SLC22A15, C1D, NEK4, N4BP1, CDX2, SPIN2A, LRATD2, NASP, TAC3, BCHE, BLM, PRC1, NR2C1, UGT1A1, BNIP1, SBNO1, COX7B, PRPF40A, COPS2, YTHDC1, EIF3I, TIMM22, LUZP1, MPZL2, TAX1BP1, ZBTB1, STK3, ANKZF1, CEACAM18, GPC2, SPRYD4, ATG4B, ZC3HAV1L, SGSM3, DGCR2, NDC1, GPKOW, MANSC4, MBOAT7, BMP15, PANK1, CCDC61, UQCRC2, BUD31, DSTYK, POMK, SMC4, SERF2, RBM34, SOX13, SNX7, PIGH, BANF1, COPS4, GANC, SNAP29, PMP2, RPP25, RNF115, GABPA, SASS6, ARL2BP, RIMS1, NR1I2, KIZ, CPSF2, ADGRG6, VPS45, ZNF483, CENPA, PLG, MAPKAPK5, YWHAE, GDF2, SPIC, COIL, KIF15, FAM228A, USP7, NOLC1, LRRC10, GINS3, BMI1, TNFRSF17, RPL23, EVI5, SMPDL3B, STK39, FRS3, LMAN2, SENP6, KCTD2, ZCCHC13, SOCS2, TXNDC9, HIBADH, EHBP1, PEX19, ZNF260, ARNT, KCNJ10, ZBTB11, RPS11, OVOL2, SLC5A1, POLN, CDC23, FBP1, HSD11B2, ZDHHC23, DOCK10, ST6GAL2, HSD17B3, PACC1, CBX6, EFR3A, YWHAB, ATP5MF, GGA2, TMEM161B, COA8, ANKRD26, ERCC5, AKAP11, MRPL47, NSMCE2, MSH2, DNAJC8, GLS2, SFXN1, MMUT, USO1, ZGRF1, SLC38A1, ZNF791, MYNN, EXOC1, CD247, ZNF628, RTP4, SLC2A1, GLDC, TUFM, HABP4, PPM1A, EXOSC1, BOD1L1, OR8K1, TMEM167A, PYGL, CCDC136, RABEP1, RFWD3, CDC14A, NIBAN1, EFNA5, MLLT3, YWHAZ, EMC3, CARMIL1, ZNF800, ASPA, CIRSR, SLC35F2, MED7, SEC22A, EIF3J, TTC7B, CNOT8, CCER2, SLC37A4, CTNNAL1, SRSF5, CNTNAP1, ALKBH8, SFMBT2, KIAA2012, SMS, SNRNP27, DERL1, LUC7L3, PTGDS, AAR2, RAD54B, EIF5B, FGR, PDCD11, FAM3A, SGPP1, MCM2, RNF135, FBXO38, TOM1, PPP1R12A, NUP107, SETDB2, BDP1, BOC, COMMD7, FMOD, RANBP2, PGBD2, PPP4R4, MGAT4B, SAP18, INMT, GSTCD, U2SURP, UTY, MAP10, SLC44A1, CEP135, MARK2, POLR1F, PDCL, PNN, SLC38A9, TMEM170A, CNNM2, LIMCH1, CDC6, SLC25A32, IQCE, IWS1, PCGF5, RFC1, UBR1, OR7E24, CACNA2D1, USP48, NAA38, UTP18, ACOT2, NECTIN2, PDE4C, MTMR9, STARD3NL, XPOT, ALG10, TRERF1, ARL10, YIPF3, FER, CDK5R2, SPINT4, NFAM1, PADI6, SNPH, PRKAB2, EPB41L4A, SLC25A27, CDK2AP1, CREBL2, TMEM50A, FCRLA, PAXBP1, RAMP3, TACC1, GAREM1, HIF1AN, NWD1, SLC16A4, TEDDM1, MYCBP, RGS22, PARP10, RPL4, FOLR3, ACVR1, IDH1, NDFIP2, ADGRB3, G3BP1, NIT2, CEP290, SNX13, CXCR6, BBX, KEAP1, SYTL2, CEP95, INTS13, DIAPH3, SPPL2A, EPHA5, SKIDA1, CAMK2N2, DYNC2I2, PDE5A, ATP6V1H, WDHD1, PARP9, TNFRSF12A, ANGPTL1, SPA17, ASXL1, CCDC50, ZNF623, ZBTB26, DRC12, TRMT10B, RAB3GAP1, FAM174B, TOPBP1, METTL8, MTRF1, ACAD10, MINDY3, ATP5F1C, USP46, E2F6, RMND1, RPAP2, GKAP1, TAF1B, HECW1, OPALIN, C1GALT1, FHIP2A, TBC1D7, FANCI, DPH5, MPZ, EFCAB7, PPP1R15B, MCM4, PCSK6, PARG, POP5, USH1C, RPE65, IRAG1, TPCN1, ARL13B, NFYB, MFSD6, IGFBP1, DDX20, SMAD6, FSCN3, PDS5B, CCNH, RASSF10, ELP1, PID1, MRPS35, MYO3B, KPNA6, UTRN, ARB2A, DOLPP1, HBQ1, EIF3A, ZSCAN26, KDM2B
